Paper: PMC12695820
Source: Rummagene, which extracts columns of genes from supplementary tables. Genes are given as human symbols even where the study used another organism, and not in the table's order.

Column: fphar-16-1720361.nxml-TABLE_3-Target_mRNA
Genes (5): LDHA, ALAS1, TTR, HAO1, PCSK9
